Paper: PMC7411470
Source: Rummagene, which extracts columns of genes from supplementary tables. Genes are given as human symbols even where the study used another organism, and not in the table's order.

Column: mmr-22-03-2351.nxml--Name_of_antibody
Caption: 2 h. Tissue sections were incubated with the primary antibodies (all 1:1,000) listed in **Table II**  Antibody informationCollagen IBMP2Runx 2GAPDHCREBBPMMP2MMP9
Genes (5): GAPDH, MMP9, MMP2, CREBBP, BMP2
